Paper: PMC12010628
Gene lists read by software from the paper's tables and supplementary files (Rummagene). Names were converted to human gene symbols, whatever the organism studied; row order is not kept.

Column: 12885_2025_Article_14066.nxml-Table_1-Primer
Genes (5): JUN, GAPDH, PTGS2, CASP3, ICAM1

Column: 12885_2025_Article_14066.nxml-Table_2-Target
Genes (5): PTGS2, JUN, CASP3, MAPK14, ERBB2
